Paper: PMC8868470
Gene lists read by software from the paper's tables and supplementary files (Rummagene). Names were converted to human gene symbols, whatever the organism studied; row order is not kept.

Column: antibiotics-11-00265.nxml--Cytochrome
Caption: The in silico predictions of chemical toxicity are shown in **Table 3**  In silico prediction of chemical toxicity in hepatic cytochromesG-HHDP-GCYP1A2CYP2C19CYP2C9CYP2D6CYP3A4
Genes (5): CYP1A2, CYP2C19, CYP2C9, CYP2D6, CYP3A4
